Paper: PMC9314400 (part 18 of 19)
Source: Rummagene, which extracts columns of genes from supplementary tables. Genes are given as human symbols even where the study used another organism, and not in the table's order.

Column: 41467_2022_31950_MOESM12_ESM.xlsx-C4FB_non-DM_DEGs-Unnamed_0
Caption: framework of fibroblast lineage, we first combined our CCFB with the fibroblast dataset from **9**  Supplementary Dataset 9
Genes (1163): ABCA8, ABCC3, ABHD14A, ABHD14B, ABHD2, ABLIM1, ACAN, ACIN1, ACKR3, ACOT9, ACTA2, ACTG1, ACTN1, ADAM12, ADAMTS1, ADAMTS2, ADD3, ADGRD1, ADGRL3, ADH1C, ADIRF, ADM, AEBP1, AGPAT5, AGTRAP, AHI1, AHNAK, AHNAK2, AKAP12, AKAP13, AKAP9, AKIRIN1, AKR1C2, ALDH1A1, ALDH1A3, ALDH2, ALKAL2, AMD1, AMIGO2, ANG, ANGPT1, ANGPTL5, ANGPTL7, ANK2, ANKRD11, ANKRD65, ANTXR1, ANXA1, ANXA2, ANXA4, ANXA5, AOPEP, AP3S1, APCDD1, APOC1, APOD, APOE, AQP1, AR, ARF5, ARGLU1, ARHGAP1, ARHGAP20, ARHGAP28, ARHGAP29, ARHGEF10, ARID4B, ARID5B, ARL2, ARL4C, ARL6IP1, ARPC1B, ARPC2, ARPC3, ARRDC3, ASPN, ATF3, ATL3, ATN1, ATOX1, ATP1B1, ATP5F1E, ATP5MC1, ATP5MK, ATP6V0B, ATP6V0D1, ATP6V0E1, ATRAID, ATRX, ATXN7L3B, B3GLCT, B4GAT1, BAG1, BAMBI, BASP1, BAX, BAZ2B, BBLN, BBX, BCL2, BCL6, BCLAF1, BEX2, BEX3, BEX4, BGN, BHLHE41, BIN1, BIRC3, BLVRB, BMPER, BOC, BOD1L1, BPTF, BRD4, BRI3, BSDC1, BTBD3, BTD, BTG1, BTG2, BTG3, BZW1, C11orf96, C12orf75, C1QTNF3, C1R, C1S, C1orf122, C1orf54, C3, CA12, CAB39L, CADM1, CADM2, CALD1, CALM1, CALU, CAMK2N1, CAPG, CARHSP1, CAV1, CAV2, CAVIN3, CBR1, CCDC186, CCDC59, CCDC71L, CCDC80, CCDC85B, CCL2, CCN1, CCN2, CCN5, CCND2, CCNG2, CCNH, CCNL1, CD109, CD151, CD276, CD40, CD44, CD63, CD74, CD79B, CD8B, CD9, CDA, CDC42EP1, CDC42EP4, CDC42EP5, CDC5L, CDH13, CDH3, CDKN1A, CDKN1C, CDKN2A, CEBPB, CEBPD, CEBPZ, CEP290, CEP350, CES1, CFD, CHAD, CHD1, CHD9, CHI3L2, CHMP1B, CHRDL1, CHST2, CIB2, CILP, CILP2, CIRBP, CKB, CKS1B, CLEC11A, CLEC2B, CLEC3B, CLIC1, CLTA, CLTB, CLU, CLVS2, CMYA5, CNN1, CNN3, CNTFR, COL11A1, COL12A1, COL1A1, COL1A2, COL3A1, COL4A2, COL4A4, COL4A5, COL5A1, COL5A2, COL6A1, COL6A3, COL8A1, COL8A2, COMP, COPRS, COPZ2, COX7A1, COX7A2, COXFA4, CPAMD8, CPE, CPED1, CPM, CPQ, CPXM2, CRABP1, CRABP2, CREB5, CREM, CRIM1, CRIP1, CRIP2, CRISPLD2, CRLF1, CRTAC1, CRYAB, CSDE1, CSPG4, CSRNP1, CSTB, CTBP2, CTHRC1, CTSA, CTSF, CTSH, CTSK, CTTN, CUTA, CWF19L2, CXCL12, CXXC5, CYB5R3, CYCS, CYGB, CYP1B1, DAB2, DAD1, DAPK2, DBI, DCLK1, DCXR, DDB2, DDIT4L, DDX17, DDX21, DDX3X, DDX3Y, DDX5, DEK, DIRAS3, DKK3, DLX5, DNAJA1, DNAJB1, DNAJC1, DPM3, DPP4, DPT, DSE, DST, DTD1, DUSP1, DUSP23, DUSP8, DYNC2I2, DYNLL1, DYNLRB1, DYNLT1, EBF1, ECE1, ECHDC2, ECM1, ECM2, EDIL3, EFNB2, EGFLAM, EGR1, EGR2, EHD2, EIF1, EIF1B, EIF2AK2, EIF3E, EIF4A2, EIF4B, EIF5, EIF5A, ELANE, ELL2, ELOB, EMB, EMD, EMP2, EMP3, EN1, ENO1, ENPP1, EPHX1, EPS8, ERC1, ERRFI1, ESR1, ESYT2, EVA1B, EVI2A, EYA4, F10, F2R, F3, FADS2, FAH, FAM107A, FAM107B, FAM110B, FAM114A1, FAM133B, FAM162B, FAM171B, FAM174C, FAM177A1, FAM180B, FAM3C, FAM43A, FAM53C, FAM89B, FAP, FAS, FAT1, FAXDC2, FBLN1, FBLN5, FBXW5, FERMT2, FGD5, FGF10, FGF7, FGFR1OP2, FGL2, FHL1, FIBIN, FILIP1L, FKBP1A, FKBP5, FKBP9, FLCN, FLNA, FMOD, FNDC1, FNDC3A, FOS, FOSB, FOSL2, FOXF1, FOXO3, FRA10AC1, FRMD4B, FST, FTH1, FTL, FXR1, FXYD1, FZD7, G0S2, GAA, GABARAPL1, GADD45B, GALNT15, GALNT5, GAMT, GAPDH, GAS1, GAS6, GATD3, GATM, GBP1, GBP2, GCC2, GDF10, GFPT2, GFRA1, GGT5, GHR, GINM1, GJA1, GLIPR1, GLIPR2, GLT8D2, GLUL, GNG5, GNPDA1, GOLGA8B, GOLGB1, GPBP1, GPC1, GPC6, GPHA2, GPNMB, GPRC5A, GPX1, GPX3, GPX4, GPX8, GRAMD2B, GREM1, GREM2, GRN, GSE1, GSN, GSTM3, GSTM5, GSTO1, GSTP1, GTF2F2, GTF3A, GUK1, GULP1, GYPC, H1-0, H2AJ, H2AZ1, H3-3B, H6PD, HAPLN3, HAS2, HBB, HCFC1R1, HES1, HIC1, HLA-C, HLA-DPA1, HLA-DRB1, HMCN2, HMGB2, HMGN1, HMGN2, HMGN3, HNRNPA0, HNRNPA1, HNRNPA2B1, HNRNPC, HNRNPU, HOMER3, HOOK1, HPD, HS3ST1, HS6ST2, HSD11B1, HSD11B2, HSD17B13, HSD3B7, HSP90AA1, HSP90AB1, HSPA1B, HSPB6, HSPD1, HSPG2, HSPH1, HTATSF1, HTRA1, HYCC1, ID2, ID3, ID4, IDI1, IDS, IER2, IER3, IER5L, IFI27L2, IFI6, IFITM2, IFITM3, IFRD1, IGF1, IGF2, IGFBP3, IGFBP4, IGFBP5, IGFBP6, IGSF21, IKBIP, IL11RA, IL18, IL1R1, IL33, IL34, IL6ST, ILK, IMPDH2, ING1, INHBA, IQGAP1, IRF1, IRF2BP2, IRF2BPL, IRX3, ISCU, ISL2, ITGA1, ITGA10, ITGAV, ITGB5, ITGBL1, ITM2A, ITM2B, ITPA, ITPR1, ITPR3, ITPRIPL2, IVNS1ABP, JAG1, JAM3, JMJD1C, JUN, JUNB, JUND, KCNE3, KCNMA1, KCNN4, KDELR3, KDM6B, KERA, KHDRBS3, KITLG, KLF10, KLF13, KLF2, KLF3, KLF4, KLF9, KLK4, KMT2A, KRT7, KTN1, LAMTOR2, LBR, LCA5, LDB2, LEPR, LGALS1, LGALS3, LGALS3BP, LGI4, LGMN, LHFPL2, LHFPL6, LIMCH1, LITAF, LMO4, LMOD1, LOX, LRP1, LRRC15, LRRC17, LRRN4CL, LSM7, LTBP1, LTBP2, LTBP4, LUM, LXN, MAFB, MAFF, MAGED2, MAN1C1, MANF, MAOA, MAP1A, MAPK10, MAPRE1, MARCKSL1, MARVELD1, MBNL1, MCL1, MCOLN3, MCRIP1, MEDAG, MEGF6, MEIS2, MEOX1, MET, METRNL, MFAP5, MFGE8, MGARP, MGP, MGST3, MIA, MICOS10, MICOS13, MIDN, MKNK2, MKX, MLF1, MLLT11, MMP2, MMP23B, MN1, MNS1, MPC2, MPG, MPHOSPH8, MRC2, MRPL14, MRPL17, MRPL18, MRPL34, MRPL41, MRPL51, MRPS6, MSI2, MSX1, MT-ATP6, MT-CO1, MT-CO2, MT-CO3, MT-CYB, MT-ND1, MT-ND2, MT-ND3, MT-ND4, MT-ND4L, MT-ND5, MT1A, MT1E, MT1M, MT1X, MT2A, MTSS1, MTURN, MTUS1, MXI1, MXRA5, MYADM, MYBL1, MYC, MYDGF, MYH11, MYH9, MYL12A, MYL12B, MYL6, MYO1C, MYO1D, MYOC, MYOF, N4BP2L2, NAALAD2, NAMPT, NAP1L5, NAV3, NBN, NCAM1, NCOA7, NCOR2, NDFIP1, NDRG2, NDUFAF8, NDUFB7, NEBL, NEDD9, NEFL, NEFM, NET1, NFIA, NFIB, NFIC, NFIL3, NFKBIA, NFKBIZ, NHERF2, NICOL1, NINJ2, NKTR, NLRP1, NME1, NME4, NNMT, NOVA1, NPC2, NPDC1, NPM1, NPNT, NR1D1, NR1H2, NR4A1, NR4A2, NR4A3, NRIP1, NRP2, NTAN1, NTRK2, NUCKS1, NUCLEOLIN, NUDT10, OAF, OCIAD2, OLFML1, OLFML2B, OLFML3, OMD, OSGIN2, OSR2, PABPC1, PALLD, PAM, PAPPA2, PARM1, PARVB, PBX1, PCDH17, PCM1, PCMTD1, PCNX4, PCOLCE2, PCSK1, PDCD4, PDCD5, PDCD7, PDE10A, PDE4B, PDE4DIP, PDE8B, PDGFC, PDGFRB, PDGFRL, PDK4, PDLIM1, PDLIM2, PDLIM3, PDLIM4, PDLIM5, PDPN, PER1, PERP, PFN1, PGF, PGLS, PGM2L1, PGM5, PGRMC1, PHACTR2, PHF3, PHGDH, PHIP, PHLDA1, PHLDA2, PHLDA3, PHLDB2, PHPT1, PHYHD1, PHYHIP, PI15, PID1, PIGP, PIM1, PKDCC, PKM, PLA2G2A, PLAGL1, PLCD3, PLCL2, PLD3, PLEC, PLEKHA5, PLEKHF1, PLP2, PLPP3, PLS3, PLXDC2, PLXNB2, PMAIP1, PNISR, PNRC1, PODN, PODNL1, POGLUT3, POLR2L, PPDPF, PPDPFL, PPIA, PPIC, PPIG, PPM1L, PPP1CB, PPP1R12B, PPP1R14A, PPP1R14B, PPP1R15A, PPP1R15B, PPP1R3C, PPP2R3A, PRDX4, PRELID1, PRELP, PRG4, PRIMA1, PRKAR1A, PRKCA, PRLR, PRMT9, PROS1, PRP4K, PRR5, PRRX1, PRUNE2, PRXL2A, PSIP1, PSMA7, PSMB1, PSMB7, PSMD7, PSMD8, PTGDS, PTGES3, PTGFR, PTGS2, PTMS, PTN, PTP4A1, PTPN11, PTPRA, PTPRG, PTTG1IP, PXDN, PYCARD, QPRT, RAB11FIP2, RAB2A, RAB32, RAB34, RABAC1, RAD21, RALGAPA1, RAMP2, RANBP2, RARRES1, RARRES2, RASD1, RB1CC1, RBBP6, RBBP7, RBM25, RBM3, RBM39, RBMS3, RBMX, RBP4, RBPMS, REXO2, RGN, RGS2, RGS3, RGS5, RHOB, RHOBTB3, RHOC, RHOU, RIF1, RIMS2, RIN2, RND3, RNF112, RNF130, RNF150, RNF167, RNF175, RNF24, RNH1, RNPC3, ROBO1, RRAS, RSF1, RSPO2, RSRC2, RTL8C, RTRAF, RUNX1, RYBP, S100A10, S100A11, S100A13, S100A16, S100A4, S100A6, S100B, SAA1, SARAF, SAT1, SAV1, SBDS, SCARA3, SCARF2, SCRG1, SCUBE2, SCX, SDC4, SEC14L2, SEC61B, SELENBP1, SELENOK, SELENOP, SEMA3C, SEMA3D, SERINC1, SERPINB6, SERPINE2, SERPINF1, SERPINF2, SERPING1, SERTAD1, SERTM1, SESN3, SFPQ, SFRP2, SFRP4, SGMS2, SH3BGRL3, SH3BP5, SH3KBP1, SHOX2, SIGIRR, SIM1, SIX1, SIX2, SKIL, SLC14A1, SLC19A2, SLC2A3, SLC39A13, SLC4A7, SLC5A3, SLC7A8, SLCO3A1, SLIT2, SLIT3, SLITRK4, SLPI, SMAD5, SMAP1, SMARCA1, SMARCA5, SMIM29, SMOC1, SMOC2, SMTNL2, SMYD4, SNAPC2, SNRPN, SNX9, SOCS1, SOCS3, SOD2, SOD3, SON, SORBS2, SPARC, SPARCL1, SPART, SPATA6, SPATS2L, SPOCK1, SPOCK3, SPON2, SPTSSA, SQSTM1, SRD5A2, SREK1, SRF, SRM, SRPX, SRRM1, SRRM2, SSBP2, SSC5D, SSNA1, SSR3, SSR4, ST13, ST3GAL4, STAG2, STAT3, STC1, STEAP1, STING1, STOM, STX12, SULF2, SVIL, SVIP, SYAP1, SYNPO2, TAGAP, TAGLN, TAGLN2, TAPBPL, TCEA1, TCEAL2, TCEAL4, TCEAL6, TCEAL7, TCEAL9, TCF4, TEAD1, TENM3, TFPI, TGFB1I1, TGFB2, THAP12, THBS1, THBS2, THBS4, THSD4, THY1, TIMP1, TIMP2, TIPARP, TM4SF1, TMED9, TMEM100, TMEM119, TMEM150A, TMEM160, TMEM200C, TMEM208, TMOD1, TMSB10, TMSB4X, TMX4, TNC, TNFRSF12A, TNFRSF1A, TNS3, TNXB, TOB1, TOP1, TOPORS, TOR1AIP1, TPBG, TPD52L1, TPGS1, TPM1, TPM2, TPM4, TPST1, TRA2B, TRAPPC2L, TRERF1, TRIB1, TRIM23, TRIM38, TRIM47, TRIP11, TRIP6, TRPS1, TSC22D1, TSC22D2, TSC22D3, TSKU, TSPAN18, TSPAN8, TSPO, TSPYL2, TUBA1C, TUBB, TUT4, TXN, TXNDC16, TXNDC17, TXNDC9, TXNIP, TXNRD1, TYMP, UAP1, UBALD2, UBB, UBC, UBE2B, UBE2D3, UBE2H, UBE2S, UBL3, UFL1, UQCRB, USP10, USP2, USP34, USP47, VAMP2, VAMP5, VASN, VAT1, VCAN, VEGFA, VGLL4, VIM, VIT, VKORC1, VLDLR, VMP1, VOPP1, VSIR, WBP4, WEE1, WLS, WSB1, WTIP, XAF1, XBP1, YIF1A, YPEL3, YTHDC1, YWHAE, ZBED3, ZBED6, ZBTB16, ZBTB21, ZC3H13, ZCCHC17, ZDBF2, ZFAND5, ZFP36, ZFP36L1, ZFP36L2, ZFR, ZHX1, ZMAT3, ZNF331, ZNF503, ZNF521, ZNF704, ZNF706

Column: 41467_2022_31950_MOESM12_ESM.xlsx-C4FB_DMED_DEGs-Unnamed_0
Caption: framework of fibroblast lineage, we first combined our CCFB with the fibroblast dataset from **9**  Supplementary Dataset 9
Genes (1246): ABCA6, ABCA8, ABCA9, ABCC3, ABHD14B, ABI3BP, ABL1, ABL2, ABLIM1, ABTB2, ACAA2, ACAN, ACKR3, ACOT13, ACOX1, ACTA2, ACTN1, ACTR1A, ACVRL1, ADAM12, ADAM33, ADAMTS1, ADAMTS2, ADAMTSL4, ADCY2, ADGRD1, ADIRF, AEBP1, AHCYL1, AHI1, AHNAK, AHNAK2, AKAP12, AKAP13, AKR1A1, AKR1C2, ALDH1A3, ALDH2, ALG13, ALKAL2, AMD1, AMIGO2, AMOTL2, ANAPC16, ANG, ANGPT1, ANGPTL5, ANGPTL7, ANK2, ANKRD12, ANKRD35, ANKRD65, ANKRD9, ANP32B, ANP32E, ANTXR1, ANXA4, ANXA5, AP1S1, APBB2, APH1A, APOC1, APOD, APOE, AQP1, AR, ARF1, ARF5, ARGLU1, ARHGAP1, ARHGAP26, ARHGAP28, ARID5B, ARIH2, ARL2, ARL4A, ARL4C, ARL6IP1, ARL6IP5, ARLN, ARMCX3, ARPC1B, ARPC3, ASH1L, ASPN, ASS1, ATE1, ATF3, ATL3, ATOX1, ATP1A1, ATP1B3, ATP2B1, ATP5F1B, ATP5F1E, ATP5IF1, ATP5ME, ATP5MJ, ATP5MK, ATP5PF, ATP6V0A1, B3GNT2, B4GALT1, BAG2, BAMBI, BAX, BBLN, BBS5, BCCIP, BCL2, BCL6, BCL7B, BCLAF1, BCO2, BEX4, BGN, BHLHE40, BHLHE41, BIN1, BLTP1, BNC2, BNIP2, BOD1L1, BTBD3, BTG2, BTG3, BTN3A2, BZW1, C11orf24, C11orf96, C12orf75, C15orf61, C16orf89, C17orf58, C1QTNF2, C1QTNF3, C3, CA12, CA5B, CAB39L, CADM1, CADM2, CALR, CAMK2N1, CANX, CAPG, CAPRIN1, CAV1, CAV2, CAVIN2, CBLB, CBX5, CCDC186, CCDC71L, CCDC80, CCDC82, CCN1, CCN2, CCND1, CCND2, CCNG1, CCNG2, CCNH, CCNL1, CCNL2, CCT7, CCT8, CD109, CD248, CD320, CD55, CD74, CD8B, CD9, CDC42EP1, CDC42EP5, CDC5L, CDH11, CDH13, CDH3, CDIPT, CDKN1A, CDKN2A, CDV3, CDYL, CEBPB, CEBPD, CEBPG, CELF1, CELF2, CES1, CFAP97, CFD, CFH, CFLAR, CGRRF1, CHAD, CHCHD5, CHD1, CHD9, CHI3L2, CHIC2, CHMP1B, CHRDL1, CHST7, CHSY1, CIAO2B, CILP, CILP2, CLCF1, CLDND1, CLIC3, CLIC4, CLK4, CLN5, CLTB, CLTC, CLU, CMBL, CMC2, CMIP, CMKLR1, CMTM3, CNIH4, CNN1, CNN3, CNPY4, CNTN4, COL11A1, COL12A1, COL14A1, COL15A1, COL18A1, COL1A1, COL1A2, COL3A1, COL4A1, COL4A2, COL5A1, COL5A2, COL6A1, COL6A3, COL8A1, COL8A2, COLGALT2, COMP, COPZ2, COQ6, COX20, COX7A1, COX7C, COXFA4, CPE, CPED1, CPXM2, CRABP1, CRABP2, CREB3L1, CREB5, CREBZF, CREM, CRIP1, CRISPLD2, CRLF1, CRTAC1, CRYAB, CSNK1A1, CSNK1G2, CSNK1G3, CSRNP1, CST3, CTBP2, CTHRC1, CTR9, CTSH, CXCL12, CXCL14, CXXC5, CYB5A, CYCS, CYGB, CYP1B1, CYSTM1, CYTL1, DAB2, DAP, DAPK2, DAXX, DBI, DBN1, DCXR, DDAH2, DDB2, DDIT4L, DDOST, DDR2, DDX17, DDX21, DDX3X, DDX3Y, DDX5, DDX52, DEFB1, DENR, DES, DGKH, DHCR7, DHRS3, DKK3, DLGAP4, DLX5, DMKN, DNAJA1, DNAJC8, DNPEP, DNPH1, DPP4, DPP7, DPY30, DRAP1, DSE, DTD1, DUSP1, DUSP10, DUSP4, DUSP6, DUSP8, DYNC2I2, E2F4, EAPP, EBPL, ECM1, ECM2, ECPAS, ECRG4, EEA1, EEF1B2, EFEMP1, EGFLAM, EGFR, EGR1, EGR2, EHMT2, EIF1, EIF1AX, EIF1B, EIF4A1, EIF4EBP2, EIF5, EIF5A, EIF5B, ELL2, ELN, ELOB, ELP5, EMC4, EMC7, EMD, EMILIN1, EMP1, EMP2, EMP3, ENO1, ENTPD1, ENY2, EPHA3, EPHX1, ERAP2, ERRFI1, ESR1, ETS2, EVA1B, EVI2A, EZR, F10, F2R, F3, F8A1, FADS2, FAF2, FAH, FAM107B, FAM114A1, FAM177A1, FAM184A, FAM3C, FAT1, FAT4, FBLN1, FBLN5, FBN1, FBXO17, FBXO2, FBXO32, FBXW5, FDX1, FGF10, FGF2, FGF7, FGFR1, FGFR1OP2, FHL1, FHL2, FIBIN, FILIP1L, FKBP10, FKBP2, FKBP9, FLCN, FLNA, FLT3LG, FMOD, FN1, FNDC1, FOS, FOSB, FOSL2, FOXO1, FOXP1, FRA10AC1, FRMD4B, FSCN1, FST, FSTL3, FTH1, FTL, FXYD1, FXYD5, FXYD6, FYN, FZD8, G0S2, GABARAP, GABARAPL1, GADD45A, GALNT15, GALNT2, GALNT5, GAPDH, GAS1, GAS2, GAS7, GATM, GBP1, GDF15, GEM, GFPT2, GFRA1, GGT5, GJA1, GK5, GLIPR1, GLS, GLT8D1, GNG5, GNL1, GNPDA1, GNS, GOLGA4, GOLGA8A, GOLGA8B, GOLGB1, GOLM2, GPRC5A, GPX3, GPX8, GREM1, GRINA, GSN, GSPT1, GSTM2, GSTM5, GTF2F2, GTF2H5, GTPBP4, GYPC, H3-3B, H4C3, HACD4, HAGH, HAND2, HAS2, HBB, HCFC1R1, HDLBP, HECA, HECTD1, HERC2, HES4, HEYL, HIGD1A, HINT1, HINT2, HIPK3, HLA-C, HLA-DPA1, HLA-DPB1, HLA-DRB1, HLA-E, HLA-F, HMCN2, HMGA1, HMOX1, HNMT, HNRNPA0, HNRNPA1, HNRNPA2B1, HNRNPAB, HNRNPC, HNRNPDL, HNRNPF, HNRNPM, HNRNPU, HOOK3, HP1BP3, HRCT1, HS6ST3, HSD11B1, HSP90AB1, HSP90B1, HSPA8, HSPB1, HSPB6, HSPB8, HSPD1, HSPH1, HTRA1, HYI, ID1, ID2, ID4, IDH1, IDI1, IER2, IER3, IER5L, IFI27L2, IFI35, IFI6, IFITM2, IFRD1, IGF1, IGF2, IGF2R, IGFBP2, IGFBP3, IGFBP4, IK, IL17D, IL17RD, IL18, IL6ST, INHBA, IP6K2, IPO7, IRF2BPL, ISCU, ISG20, ISL1, ISL2, ITGA1, ITGA10, ITGA2, ITGA5, ITGAV, ITGB1, ITGB1BP1, ITGBL1, ITM2A, ITM2B, ITPRIP, IWS1, JCAD, JDP2, JMJD1C, JUN, JUNB, JUND, KAT8, KCNE4, KCNK1, KCNMA1, KCTD12, KCTD3, KDELR3, KDM5B, KDM6B, KERA, KIF21A, KLF2, KLF4, KLF5, KLF6, KLF9, KLK4, KMT2A, KRIT1, KRR1, KRT7, KRTCAP2, LAMA4, LAMP1, LAMTOR2, LARP6, LBR, LDHA, LDHB, LDLRAD4, LEPR, LGALS1, LGALS3BP, LGMN, LHFPL6, LIMCH1, LITAF, LIX1L, LMAN1, LMCD1, LMNA, LMO3, LMO4, LOX, LOXL1, LPAR1, LRP3, LRP6, LRRC15, LRRC32, LRRFIP1, LSP1, LTBP3, LTBP4, LUC7L, LUC7L2, LUM, LXN, LYPLAL1, LZTS2, M6PR, MACF1, MAF, MAFB, MAFF, MAFK, MAOB, MAP1A, MAP1B, MAP1LC3A, MAP9, MAPK1IP1L, MAPRE1, MARCKS, MARCKSL1, MARVELD1, MASP1, MAT2A, MATN2, MBD2, MBNL1, MBNL2, MCC, MCL1, MCOLN3, MCRIP1, MDK, MEDAG, MEF2C, MEGF6, MEOX1, MET, METRNL, MFAP4, MFAP5, MFGE8, MFSD12, MGARP, MGAT1, MGLL, MGP, MGST1, MGST2, MIA, MIA3, MICOS10, MIDN, MIER1, MKNK2, MKX, MLF2, MLLT11, MMP14, MMP2, MMP3, MN1, MOB1A, MPHOSPH8, MRC2, MRGPRF, MRPL34, MRPL51, MRPL54, MRPS34, MRPS6, MSI2, MT-ATP6, MT-CO1, MT-CO2, MT-CO3, MT-CYB, MT-ND1, MT-ND2, MT-ND3, MT-ND4, MT-ND4L, MT-ND5, MT1A, MT1E, MT1M, MT1X, MT2A, MTR, MTX1, MVP, MXRA5, MYADM, MYBL1, MYC, MYH10, MYH11, MYL12A, MYL6, MYL9, MYLK, MYO1D, MYOC, MYOF, NAA38, NAMPT, NAPA, NBL1, NCAM1, NCOA7, NDRG2, NDUFA1, NDUFA12, NDUFA3, NDUFAF8, NDUFB1, NDUFB3, NDUFB4, NDUFB8, NDUFC1, NDUFS6, NEBL, NECTIN2, NEFL, NEFM, NEGR1, NEU1, NEXN, NFATC2, NFIA, NFIL3, NFIX, NFKBIA, NFKBIZ, NIBAN1, NICOL1, NID1, NKTR, NME1, NMI, NNMT, NOL3, NOP53, NOP58, NOVA1, NPEPPS, NPM1, NR1H2, NR2F1, NR2F2, NR3C1, NR4A1, NR4A2, NR4A3, NREP, NRP2, NTN4, NTRK2, NUCB2, NUCLEOLIN, NUDT4, NUDT5, NUFIP2, NUMBL, OAF, OAT, OCIAD2, OGN, OLFM1, OMD, ORAI3, OSBPL1A, OSR2, OST4, OSTN, P3H3, P4HA2, P4HA3, PABPC4, PALLD, PALM, PALMD, PAM, PCGF5, PCM1, PCNA, PCOLCE, PCOLCE2, PCSK1, PDE10A, PDE4D, PDE4DIP, PDE5A, PDGFC, PDIA6, PDK4, PDLIM2, PDLIM3, PDLIM4, PDLIM7, PEMT, PENK, PER1, PER2, PGF, PGLS, PGM2L1, PGRMC1, PGRMC2, PHACTR4, PHF1, PHF20, PHLDA1, PHLDA3, PHLDB1, PHLDB2, PHPT1, PHYHIP, PHYKPL, PID1, PIEZO2, PIK3R1, PINK1, PITHD1, PITPNB, PITPNC1, PITX1, PITX2, PKIG, PKM, PLAC9, PLAUR, PLCD3, PLCL2, PLEC, PLEKHA1, PLEKHF1, PLEKHO1, PLGRKT, PLK3, PLOD2, PLPP3, PLS3, PLTP, PLXDC1, PLXDC2, PMAIP1, PMP22, PNISR, PNPLA8, PNRC1, PNRC2, PODN, PODNL1, POLR1D, POLR2I, POP5, PPDPF, PPDPFL, PPIB, PPIC, PPIG, PPM1L, PPM1N, PPP1R12C, PPP1R15A, PPP1R3C, PPP2R3A, PPP3CA, PPTC7, PRDM2, PRDX2, PRDX4, PRELP, PRG4, PRKAR1A, PRLR, PROCR, PROS1, PRPF40A, PRRX1, PRRX2, PRSS23, PRUNE2, PSMB7, PSMD12, PSMD6, PSTPIP1, PTEN, PTGDS, PTGFRN, PTGIS, PTHLH, PTMS, PTOV1, PTP4A1, PTPN11, PTPRS, PUM3, PYCARD, R3HDM2, RAB13, RAB32, RABGAP1L, RAMP2, RAN, RANBP2, RAP1B, RARRES1, RARRES2, RASD1, RASL12, RASSF8, RBIS, RBM39, RBM43, RBMS1, RBP4, RBPJ, RBX1, RCN2, RCN3, RDH10, REEP5, RETREG1, REV3L, RFC1, RGCC, RGS2, RGS3, RHOB, RHOBTB3, RHOG, RHOQ, RIN2, RIPOR2, RNASE4, RNASEH2B, RNF175, RNF213, ROBO1, ROMO1, RORA, RPLP0, RPRM, RRAS, RRBP1, RTL8C, RTN4, RYBP, S100A16, S100A4, S100A6, S100B, SAA1, SAMD4B, SAMHD1, SARAF, SAT1, SATB2, SBDS, SCARA3, SCARA5, SCARF2, SCN1B, SCRG1, SCX, SDK1, SEC31A, SEC61G, SELENOH, SELENOK, SELENOS, SEMA3B, SEMA3C, SEMA4A, SENP6, SERF2, SERINC1, SERINC3, SERPINE1, SERPINF1, SERPING1, SERTAD1, SERTM1, SESN3, SFPQ, SFRP1, SFRP2, SGCA, SGCB, SGCD, SH3BP5, SHARPIN, SIGIRR, SIRAL2, SIX1, SIX2, SKIL, SLC19A2, SLC25A37, SLC29A1, SLC2A3, SLC38A1, SLC44A1, SLC5A3, SLCO3A1, SLIT3, SLPI, SMAD3, SMARCA5, SMARCC2, SMC5, SMIM20, SMIM30, SMOC2, SMTN, SMYD4, SNCG, SNTB2, SNX5, SNX7, SNX9, SOCS3, SORBS2, SOX4, SPARC, SPARCL1, SPART, SPATS2L, SPHK1, SPOCK3, SPSB1, SPSB3, SPTSSA, SPTY2D1, SRD5A2, SREBF1, SRP14, SRPX, SRRM2, SRSF11, SRSF5, SRSF7, SSC5D, SSPN, ST13, ST3GAL1, ST3GAL4, STAT3, STK24, STOM, STX12, SUB1, SULF2, SVBP, SVIP, SWI5, SYAP1, SYNCRIP, SYNE1, TAF10, TAF1D, TAGLN2, TANK, TBC1D5, TBL1XR1, TBX3, TCF12, TFAM, TFPI, TGFB2, TGFBR1, TGM2, TGOLN2, THBS4, THOC7, THSD4, THY1, TIMM8B, TIMP1, TIMP2, TIMP3, TIPE3, TKT, TLE5, TLNRD1, TM4SF1, TMA7, TMBIM1, TMBIM4, TMBIM6, TMC3, TMED10, TMED3, TMED5, TMEM100, TMEM119, TMEM160, TMEM165, TMEM176A, TMEM176B, TMEM259, TMEM47, TMEM50B, TMEM54, TMEM65, TMOD3, TMPO, TMSB10, TMSB4X, TMX2, TMX4, TNC, TNFAIP8, TNFRSF12A, TNS1, TNS3, TNXB, TOB1, TOP1, TOR3A, TP53I13, TPM1, TPM4, TPR, TRAPPC1, TRIB1, TRIOBP, TRPS1, TSC22D2, TSC22D3, TSKU, TSPAN4, TSPAN8, TSPO, TSPYL2, TTC19, TTC3, TUBA1A, TUBA1C, TUBB, TUBB4B, TUBB6, TUSC3, TXN, TXNDC17, TXNIP, UAP1, UBALD2, UBB, UBC, UBE2B, UBE2D3, UBE2E2, UBE2G2, UBE2S, UBXN1, UBXN4, UGP2, UQCRB, UQCRH, USP15, USP36, VCAN, VDAC3, VEGFA, VIM, VIT, VKORC1, VMP1, VOPP1, VPS13C, VPS36, VSIR, VXN, WAPL, WASHC3, WBP2, WBP4, WEE1, WIPF1, WNK1, WSB1, WWTR1, XBP1, XRCC5, XRCC6, YBX3, YIPF2, YPEL2, YTHDC2, ZBTB16, ZBTB21, ZC3H12A, ZC3H15, ZCRB1, ZDHHC9, ZFHX3, ZFHX4, ZFP36, ZFP36L1, ZFP36L2, ZFYVE16, ZHX1, ZMYND8, ZNF24, ZNF331, ZNF462, ZNF503, ZNF521, ZNF593, ZSCAN18, ZYX

Column: 41467_2022_31950_MOESM12_ESM.xlsx-C5FB_non-DM_DEGs-Unnamed_0
Caption: framework of fibroblast lineage, we first combined our CCFB with the fibroblast dataset from **9**  Supplementary Dataset 9
Genes (412): ACKR3, ACTA2, ACTB, ADAMTS1, ADAMTS4, ADGRL3, ADM, AHNAK, AHNAK2, AKIRIN1, ALDH1A3, AMD1, AMOTL2, ANGPTL1, AOPEP, APOD, APP, ARHGDIB, ARID5B, ARRDC3, ASPN, ATF3, ATP2B1, ATP6V0D1, B3GLCT, BASP1, BCL6, BEX3, BEX4, BGN, BMP4, BMPER, BTG2, BTG3, BZW1, C11orf96, C14orf132, C1QTNF7, CAB39L, CALD1, CAT, CAVIN2, CAVIN3, CCDC71L, CCL2, CCN1, CCN2, CCNG2, CD248, CD79B, CD9, CDA, CDKN1A, CEBPB, CEBPD, CES1, CFD, CFH, CHST7, CILP, CITED2, CLU, CMKLR1, COL14A1, COL15A1, COL1A1, COL3A1, COL4A1, COL4A2, COL5A3, COL6A1, COL6A3, COMP, COPRS, CPE, CPM, CREB5, CRIP1, CRISPLD2, CRLF1, CSRNP1, CSRP1, CSRP2, CST3, CTHRC1, CTSH, CXCL12, CXXC5, CYCS, CYP4B1, CYTL1, DDB2, DDX21, DDX5, DHRS3, DIRAS3, DKK3, DLX5, DNAJA1, DNAJB1, DNAJB4, DUSP1, ECRG4, EDIL3, EEF1D, EFEMP1, EGR1, EGR2, EIF5, ELN, ELOC, EMP1, EMP2, EMP3, EPHX1, ERRFI1, EZR, F2R, F3, FAM133B, FAU, FBLN1, FBN1, FGF7, FGFR1, FILIP1L, FKBP5, FLCN, FOS, FOSB, FOSL2, FOXO1, FST, FTH1, FXYD5, FXYD6, G0S2, GABARAPL1, GADD45A, GADD45B, GALNT15, GAS1, GAS7, GATD3, GBP1, GEM, GLT8D2, GLUL, GOLIM4, GPRC5A, GPX3, GPX4, GSN, GSTM3, GSTM5, H3-3B, HAS2, HBA2, HBB, HES1, HEXIM1, HEY1, HLA-B, HMCN2, HNRNPA0, HSD11B1, HSP90AA1, HSPA1B, HSPB6, HSPG2, HTRA3, ID2, ID3, IER2, IER3, IER5, IER5L, IFI6, IFITM2, IFITM3, IGF1, IGFBP3, IGFBP5, IGFBP7, IL1R1, IL32, INHBA, INTS6, IRF1, IRF2BP2, ISLR, ITGBL1, ITM2A, ITPKC, JDP2, JUNB, JUND, KANK2, KLF10, KLF2, KLF4, KLF6, KLF9, LAMA2, LAMC1, LGALS3, LGI4, LOX, LOXL1, LRP1, LRP6, LRRC32, LTBP2, MAFB, MAFF, MAP1A, MAP1LC3B, MAP4K4, MCL1, MEOX1, MFAP4, MFAP5, MFGE8, MLF1, MMP3, MPG, MT1A, MT1E, MT1M, MT1X, MT2A, MXRA5, MXRA7, MYADM, MYC, MYH11, MYLK, MYOC, NACA, NAMPT, NBL1, NEXN, NFIL3, NFIX, NFKBIA, NFKBIZ, NFYB, NOP53, NOVA1, NPNT, NPR3, NR1D2, NR4A1, NRIP1, NUDT4, OLFML2A, OSR2, PAMR1, PCLO, PDGFRB, PDK4, PDLIM3, PDZRN4, PEMT, PENK, PER1, PER2, PERP, PFDN5, PGF, PGRMC1, PHLDA1, PHLDA3, PHLDB1, PI16, PIM1, PLA2G2A, PLAUR, PLP2, PLPP3, PLXDC1, PLXDC2, PNRC1, PPDPF, PPP1CB, PPP1R14A, PPP1R15A, PPP1R15B, PRCP, PRRX1, PRRX2, PRSS12, PSAP, PTGDS, PTGES, PTGS2, PTN, PTPRS, PXDC1, RARRES2, RASD1, RBM3, RGCC, RGS3, RGS5, RHOB, RHOU, RND3, RNF13, RTL8C, S100A10, S100A13, S100A16, S100A4, S100A6, SASH1, SAT1, SAV1, SBDS, SCARA5, SCN7A, SELENOP, SERPINE1, SERPINE2, SERPINF1, SERPING1, SERTAD1, SERTAD4, SFRP1, SFRP4, SHOX2, SIGIRR, SIRAL2, SIX1, SIX2, SLC19A2, SLC29A1, SLC2A3, SLITRK4, SLPI, SMAD9, SMARCA1, SMOC2, SOCS3, SOD2, SOD3, SOX4, SPARC, SPOCK1, SPOCK3, SPRY2, SPTAN1, SRD5A2, SRPX, SRSF7, SSR3, SYNPO2, TFPI, TGFB1, TGM2, THBS1, THBS2, THBS4, TIPARP, TLE4, TMEM100, TMEM176A, TMEM176B, TNFRSF12A, TNFSF10, TNNT3, TNXB, TOMM7, TOPORS, TPM2, TPPP3, TPST1, TRA2B, TRIB1, TRIM47, TSC22D1, TSC22D2, TSC22D3, TSHZ2, TSKU, TSPAN8, TSPO, TUBA1A, TUBB, TXN, TXNIP, TYMP, UAP1, UBA52, UBALD2, UBC, UGCG, VAMP2, VAPA, VCAN, VLDLR, VMP1, WEE1, XBP1, ZBTB16, ZBTB7A, ZC3H12A, ZCCHC24, ZFAND5, ZFP36, ZFP36L1, ZFP36L2

Column: 41467_2022_31950_MOESM12_ESM.xlsx-C5FB_DMED_DEGs-Unnamed_0
Caption: framework of fibroblast lineage, we first combined our CCFB with the fibroblast dataset from **9**  Supplementary Dataset 9
Genes (652): A4GALT, ABCA10, ABCA8, ABCC9, ABL1, ABL2, ACKR3, ACTB, ACTG1, ADAMTS1, ADAMTS5, ADGRA2, ADGRD1, ADM, ADRM1, AHNAK, AHNAK2, AHR, AKAP13, AKIRIN1, AKR1C2, ALDH1A1, ALDH1A3, ALDOA, ANGPT1, ANK2, ANKRD37, ANKRD9, ANXA1, ANXA2, APOC1, APOE, APP, AQP1, AQP3, AR, ARF1, ARF4, ARHGAP18, ARHGAP20, ARID5A, ARID5B, ARLN, ASPH, ASPN, ATF3, ATOX1, ATP1B3, ATP2B1, ATP5F1E, ATP5ME, AUP1, AXL, BAG2, BCL7B, BEX4, BGN, BHLHE41, BICC1, BIN1, BLTP1, BMAL1, BOC, BSG, BTG1, BTG2, BTG3, BZW1, C11orf24, C11orf96, C1QTNF7, C1S, C3, CAB39L, CALR, CAMK2D, CAMK2N1, CAST, CAV1, CCDC107, CCDC71L, CCDC80, CCDC85B, CCL2, CCN1, CCN2, CCN5, CCND2, CCNH, CCT2, CD151, CD79B, CDC42EP1, CDKN1C, CDO1, CEBPB, CEBPD, CEBPG, CERS2, CES1, CFD, CHD1, CHIC2, CHMP1B, CHPF, CHRDL1, CIAO2B, CITED2, CITED4, CLIC1, CLIP1, CLSTN1, CLTB, CLU, CMC2, CMTM3, CNN1, COL12A1, COL14A1, COL15A1, COL1A1, COL1A2, COL3A1, COL5A2, COL5A3, COL6A1, COL6A2, COL6A3, COLGALT2, COMMD6, COMP, COMT, COQ10B, COX7A1, COX7C, CPED1, CREB5, CREBRF, CREM, CRIP2, CRISPLD2, CRYAB, CSRNP1, CSRP1, CTHRC1, CTNNB1, CTSB, CTSD, CTSH, CXCL12, CXCL14, CYB5R3, CYBRD1, CYCS, CYGB, CYP1B1, CYP4B1, CYTL1, DBI, DBN1, DCXR, DDB2, DDX17, DDX21, DDX3X, DDX5, DEFB1, DES, DEXI, DHRS3, DKK3, DLX5, DNAJA1, DNAJB4, DPT, DSEL, DUSP1, DUSP4, DUSP6, DUSP8, DYNC1H1, EBF1, EFEMP1, EGR1, EGR2, EIF1, EIF4A1, EIF4H, ELL2, ELOB, EMC6, EMD, EMP1, EMP2, EMP3, ENAH, EPHX1, ERAP2, ERRFI1, ESR1, ETS2, EZR, F3, FAM107B, FAM180B, FAM43A, FAXDC2, FBLN1, FBLN2, FBN1, FGF2, FGF7, FGFBP2, FGL2, FHL1, FHL2, FILIP1L, FKBP9, FLCN, FN1, FOS, FOSB, FOSL2, FOXP1, FRMD6, FST, FSTL3, FXYD5, FXYD6, G0S2, GABARAP, GABARAPL1, GALNT15, GAS1, GBP1, GDF10, GFPT2, GLG1, GLRX, GNB2, GOLIM4, GPM6B, GPRC5A, GPX1, GPX3, GRINA, GSTO1, H2AJ, H3-3B, H4C3, HAGH, HAS2, HBA2, HBB, HDLBP, HES1, HES4, HEY1, HIGD1A, HLA-A, HLA-C, HLA-E, HNMT, HNRNPA0, HNRNPA3, HNRNPF, HOXA10, HOXA13, HPSE2, HSD11B1, HSP90B1, HSPA8, HSPB2, HSPB8, HSPG2, HSPH1, ID1, ID2, ID4, IER2, IER3, IER5L, IFI16, IFI27L2, IFIT2, IFIT3, IFITM1, IFRD1, IGF1, IGFBP2, IGFBP4, IL11RA, IL17RD, IL32, IL33, IMPA2, INTS6, IRF1, IRX3, ISG20, ISL1, ISLR, ITGA5, ITGAV, ITGB1, ITGB1BP1, ITGBL1, IWS1, JAK1, JDP2, JUNB, JUND, KANK2, KCNE4, KCTD12, KIF5B, KITLG, KLF2, KLF4, KLF6, KLF9, KNOP1, LAMA2, LAMA4, LARP6, LDHA, LGMN, LHFPL6, LITAF, LMCD1, LMNA, LMO3, LOXL1, LPP, LRP1, LRP6, LRRFIP1, LTAP1, LTBP1, LUM, M6PR, MAF, MAFB, MAFF, MAP1LC3A, MAP7D1, MAP7D3, MAPK1IP1L, MAPKAPK2, MARCKS, MAT2A, MATN2, MBP, MCL1, MDK, MEDAG, MEOX1, METRNL, MFAP4, MFAP5, MFGE8, MGAT1, MID1IP1, MIDN, MLLT11, MMP23B, MMP3, MORF4L2, MRC2, MRGPRF, MRPL51, MRPS6, MSI2, MSX1, MT1E, MT1M, MT2A, MTUS1, MVP, MXRA5, MYADM, MYC, MYCBP2, MYH10, MYL12A, MYOC, NAMPT, NAPA, NBL1, NCK1, NDUFA3, NDUFB1, NECTIN2, NEGR1, NFATC1, NFATC2, NFIB, NFIL3, NFIX, NFKBIA, NIBAN1, NNMT, NOTCH3, NOVA1, NPEPPS, NR1D2, NR1H2, NR2F2, NR3C1, NR4A1, NR4A2, NR4A3, NTN4, NTRK2, OAT, OGN, OLFML1, OLFML2A, OSBPL1A, OSR2, P4HA3, PABPC4, PALM, PBX1, PCBP2, PCDH18, PCOLCE, PCOLCE2, PDE4B, PDE4DIP, PDE5A, PDGFRB, PDK4, PDLIM2, PDLIM3, PDLIM4, PDPN, PDS5B, PEMT, PENK, PER1, PER2, PER3, PET100, PGF, PGM2L1, PHF20, PHLDA2, PHLDA3, PHPT1, PI16, PID1, PIK3R1, PITPNC1, PLAC9, PLAUR, PLEKHA5, PLEKHF1, PLK3, PLSCR4, PLXNC1, PNRC1, PNRC2, PPDPF, PPP1R15A, PPP2R1A, PRDX1, PRELP, PROCR, PROS1, PRPF38B, PRR13, PRRX1, PSMA2, PTEN, PTGDS, PTGR1, PTOV1, PTP4A1, PTP4A2, PTPN13, PTPRS, PXDC1, QKI, R3HDM2, RAB32, RAMP2, RAN, RARRES2, RASD1, RBBP6, RBM39, RBM43, RBM8A, RBMS1, RCAN1, RFC1, RGCC, RGS2, RGS3, RHOB, RHOC, RHOQ, RNASE4, RND3, RNF13, RNF213, ROMO1, RTL8C, RTN4, S100A10, S100A11, S100A16, S100A4, SASH1, SAT1, SBDS, SELENOK, SELENOS, SERPINE1, SERPINF1, SERTAD1, SERTAD4, SESN3, SFRP1, SFRP2, SFRP4, SGK1, SIRAL2, SIX1, SIX2, SKIL, SLC19A2, SLC2A3, SLC38A1, SLC38A2, SLC3A2, SLC43A3, SLC44A1, SLC5A3, SLIT2, SLPI, SNRPN, SNTB2, SOBP, SOCS3, SOD3, SOX4, SPARC, SPARCL1, SPATS2L, SPHK1, SPOCK1, SPOCK3, SPON2, SPTBN1, SPTSSA, SRPX2, SRSF3, SRSF5, SSPN, ST3GAL4, STAT3, STX12, SVEP1, SVIL, SYNCRIP, SYNE1, TAF10, TAGLN2, TBL1XR1, TBX3, TCEAL9, TCF4, TCF7L1, TFDP2, TGM2, THBS1, THBS2, THBS4, THRA, THY1, TIMP1, TIMP3, TIPARP, TLN1, TLN2, TLNRD1, TM4SF1, TMBIM1, TMBIM4, TMED5, TMEM100, TMEM115, TMEM119, TMEM176A, TMEM208, TMEM259, TMT1A, TNFAIP6, TNFRSF12A, TNFRSF1A, TNFSF10, TNRC6B, TOMM7, TRIB1, TSC22D2, TSC22D3, TSHZ2, TSKU, TSPO, TSPYL2, TTC3, TUBA1A, TUBA1C, TUBB, TUBB4B, TUBB6, TXNIP, UAP1, UBC, UBE2B, UBE2D3, UBE2S, UGDH, UPF2, UQCRB, UQCRFS1, VAMP5, VASN, VCP, VIM, VMP1, VPS13C, WDR1, WEE1, WNT2, XBP1, YBX3, ZBTB21, ZC3H6, ZEB2, ZFHX4, ZFP36, ZFP36L2, ZMAT3, ZNF22, ZNF331, ZNF385A, ZNF503, ZNF704, ZYX
